Paper: PMC12006016 (part 2 of 2)
Gene lists read by software from the paper's tables and supplementary files (Rummagene). Names were converted to human gene symbols, whatever the organism studied; row order is not kept.

Column: 41435_2025_324_MOESM2_ESM.xlsx-Cluster_C-SYMBOL
Genes (748): ABCA3, ABCD2, ABHD2, ABL2, ACACB, ACAT1, ACO1, ACSF2, ACSL5, ACSL6, ACTN4, ACVR1C, ADAM12, ADAM28, ADCY9, ADHFE1, ADRB2, AFTPH, AGAP1, AGK, AIM2, AKAP5, AKAP7, AKR1B1, AKT3, ALDH1B1, AMIGO2, ANKEF1, ANKMY2, ANKRD42, ANKRD6, ANP32E, APOBEC3G, APOL1, APOL3, ARCN1, ARHGAP10, ARHGAP25, ARHGAP35, ARHGEF10, ARHGEF3, ARSG, ASPH, ATXN1, AURKB, AVPI1, B3GALT2, B3GAT1, BACE2, BAG2, BATF, BAZ1A, BCAS4, BCL2, BEX5, BHLHE41, BIVM, BLVRA, BMAL1, BMERB1, BMPR1A, BNC2, BPNT2, BTBD9, BTN3A3, BUB3, C12orf42, C1orf21, C21orf91, C6orf47, CACNA1F, CACNA1I, CACNA2D2, CADM1, CAMK2N1, CANX, CAPN7, CAPS2, CASP1, CAST, CAV1, CBX5, CCDC47, CCNH, CCR2, CCR5, CCR6, CD164, CD274, CD300A, CD48, CD70, CD80, CD84, CD8A, CDADC1, CDC42SE2, CDC50B, CDC6, CDH2, CDKN2A, CDNF, CDYL2, CFAP36, CFAP70, CFLAR, CGAS, CHAD, CHN1, CHN2, CHORDC1, CIB1, CLDND1, CLEC4C, CLIC2, CLIC5, CLIP4, CMAS, CMC2, CMKLR1, COBLL1, COCH, COL4A3, COLQ, COPA, COX14, CPQ, CREBL2, CRYBG1, CT45A1, CTLA4, CUL1, CXCR3, CYB561, CYB5B, CYB5R2, CYP4V2, DBR1, DCBLD1, DCUN1D4, DDX23, DDX50, DEGS1, DENND10, DENND6A, DERL1, DERL3, DHRS7, DKK3, DLG3, DNAAF2, DNAJA4, DNAJC1, DNAJC5B, DNASE2, DNHD1, DOCK3, DOCK4, DPP8, DPY19L1, DTD1, DTHD1, DTL, DUSP16, DUX4, DYNC1H1, DYNC2H1, EBF4, EBI3, ECI2, ECPAS, EFCAB10, EFCAB14, EFHD1, EIF2S1, EIF4E3, ELAPOR1, ELOVL1, ELOVL6, EMB, EML5, EML6, ENO2, ENPP3, ENTPD7, EOGT, EOMES, EPB41L4A, EPHB1, EPS15, ERLIN1, ERN1, ERO1A, ERRFI1, ETNK2, ETV3, EVA1C, EVC, EVI2B, FA2H, FAM13B, FAM169A, FAM177A1, FAM241B, FAM43A, FAM53B, FANCA, FANCI, FANCL, FAS, FASLG, FBXW11, FBXW7, FCHSD1, FGF9, FGFR1, FKBP11, FKBP5, FLNA, FLT3, FNBP1, FNDC3B, FRMPD3, FUBP3, FUS, FXR2, FYN, FZD3, GALM, GALNT11, GAR1, GATA2, GATM, GBP1, GBP4, GBP5, GCC2, GCH1, GCLM, GCNT4, GCSAML, GDPD5, GFPT1, GFPT2, GGA2, GIN1, GIPR, GK5, GLB1L2, GLS, GMCL1, GNPDA2, GOLGA6A, GOLGA6B, GOLGA6C, GOLGA6L9, GOLGA8J, GON7, GPR137B, GPR15, GPR183, GPR52, GPRASP1, GPRC5D, GSPT1, GTF2A1, GYG1, GZMB, GZMK, HABP4, HAUS6, HAVCR1, HDX, HEATR9, HELQ, HERC5, HIPK3, HLA-DPB1, HLA-DQA2, HMGN4, HNRNPH3, HNRNPLL, HRH4, HSPA5, HSPA8, HSPD1, HTR6, IDE, IDH3A, IDS, IFI27L2, IFNG, IGIP, IL10, IL10RA, IL12A, IL12RB2, IL15RA, IL18BP, IL18R1, IL18RAP, IL20RB, IL2RA, IL7, IMPA1, INPP5F, IRF4, ITGB8, ITK, JADE2, JADE3, JAKMIP1, JCHAIN, KAT2B, KCNG1, KCNK10, KCNN4, KDELR2, KEAP1, KICS2, KIF11, KIF13B, KIF19, KIF1B, KIF21A, KIF5C, KIFBP, KIFC1, KIR2DL2, KLF12, KLF9, KLHDC1, KLRB1, KLRC1, KLRC2, KLRC4-KLRK1, KLRD1, KRIT1, KRT6C, L3MBTL4, LAG3, LARGE1, LCORL, LDHA, LGR6, LHFPL6, LMAN1, LMAN2, LMBR1, LMTK3, LPGAT1, LRIF1, LRIG1, LRIG2, LRRCC1, LSR, LTK, LYAR, LYRM1, MAF, MAP3K4, MAP3K5, MAP7D2, MAPRE3, MATN4, MB21D2, MCF2L2, MCOLN2, ME1, MECP2, MED20, MED8, MELK, MESD, MGAT2, MIA3, MICA, MID2, MKI67, MMP28, MOCS2, MPHOSPH8, MRPS7, MT1E, MT1F, MTFP1, MTHFD2, MTMR2, MXRA7, MYBL1, MYL12A, MYO1D, MYO5A, MYO6, NAB1, NANOG, NBL1, NBPF3, NDUFB5, NECTIN3, NEFL, NEK4, NEK6, NEO1, NETO2, NF1, NFIA, NFU1, NFXL1, NKRF, NLRC5, NPAT, NPC1, NR3C2, NR4A2, NRCAM, NSG1, NT5DC1, NT5DC2, NUCKS1, NUDCD3, NUGGC, OGFOD1, OMA1, OR2AT4, OR2G6, OR2T11, OR2T2, OR2T3, OR2T34, OR2T35, OR52N4, OR5B21, ORC5, OSBPL3, OTUD7B, OTULIN, OVGP1, OXSR1, PAFAH1B1, PAM, PARM1, PARP4, PARP8, PATJ, PATL2, PBX3, PCBP4, PCLAF, PCNA, PCNX1, PCNX2, PCYOX1, PCYT1A, PDCD1, PDCD1LG2, PDCD4, PDE8A, PDGFRB, PDHX, PER3, PGAP1, PHACTR2, PHAX, PHEX, PHF20, PHTF1, PIK3CB, PIK3R1, PIP4K2C, PLAAT2, PLAAT3, PLAAT4, PLEKHG7, PLEKHH2, PLEKHO1, POC5, POFUT4, POGK, POGLUT3, POLR3K, PPARA, PPIL3, PPP2R2B, PPP2R5C, PPP3CC, PRDM1, PREB, PREPL, PRF1, PRKAG2, PRKCH, PRKN, PRKX, PROC, PRPS2, PRR5L, PSMG1, PTCD2, PTCH1, PTER, PTPN13, PTPN22, PTPRS, PURA, QNG1, QTMAN, RAB11FIP5, RAB27A, RAB29, RABGAP1L, RAD51B, RADX, RAP1A, RASGRF1, RBKS, RBL1, RBM11, RCBTB2, RDH10, RESF1, REV1, RGS9, RIC3, RNF168, RNF175, RORA, RORC, RPA2, RPS27L, RPS6KA6, RRM1, RSRC1, RTL6, RTN4IP1, RUNX2, RUNX3, SACK1D, SACM1L, SACS, SAMD12, SARM1, SARS1, SCAF11, SCAMP5, SCRN1, SDF2L1, SDHA, SDS, SEC23A, SEC24C, SEC24D, SEL1L, SEL1L3, SELENOM, SEMA3C, SENP6, SERPINB6, SERPINB9, SFMBT1, SGCB, SGK3, SGPP2, SHCBP1, SIGLEC6, SIK2, SIRT1, SIRT3, SLA, SLA2, SLAMF1, SLAMF6, SLAMF7, SLAMF8, SLC1A5, SLC20A1, SLC22A17, SLC25A4, SLC25A53, SLC26A11, SLC2A13, SLC35D2, SLC35F2, SLC39A14, SLC39A8, SLC41A2, SLC43A1, SLC4A5, SLC9B2, SLFN11, SLFN12L, SLFN13, SNED1, SNRNP48, SNX2, SOAT1, SORL1, SOX5, SP140, SPART, SPATS2, SPATS2L, SPCS2, SPEF2, SPG11, SPIN3, SPRR1A, SPRYD3, SPRYD7, SRGAP2B, SRI, SRP54, SRP68, SSR1, ST8SIA1, STAM2, STAT3, STAT4, STOM, STX1B, STX4, STX5, STYX, SUGCT, SURF4, SVIP, SYDE2, SYN3, SYNE1, SYNE2, SYT11, SYTL3, TAC4, TAF1, TAFA2, TAOK3, TARP, TARS1, TARS3, TBK1, TBX19, TBX21, TC2N, TCEAL6, TCP11L1, TCTN2, TCTN3, TENT5C, TERF2, TGFBR3, THG1L, TIGIT, TIMD4, TIMMDC1, TIPARP, TJP3, TLCD3A, TLR3, TM4SF19, TMCO1, TMCO4, TMED2, TMED5, TMED6, TMED7-TICAM2, TMEM117, TMEM216, TMEM220, TMEM255A, TMEM45B, TMEM62, TMPO, TMPPE, TMTC2, TNFRSF10B, TNFRSF13B, TNFRSF9, TNFSF8, TNFSF9, TPM4, TRAF1, TRIM35, TRIM4, TRIM51, TRIM69, TRIM73, TRPC1, TSHZ2, TSPYL2, TTC1, TTC12, TTC19, TTC39C, TTYH2, TUBD1, TUFT1, TWSG1, TXLNG, TXNDC12, TXNDC5, UBXN10, UEVLD, UGP2, UGT8, URI1, USP34, USP37, USP46, VCP, VPS26C, VPS53, VRK2, WAPL, WDR5B, WDR76, WIPF1, WSB1, XBP1, XCR1, XRN1, YIPF4, YWHAG, ZBTB16, ZBTB32, ZBTB38, ZBTB4, ZC3H6, ZFAT, ZKSCAN5, ZMAT4, ZNF184, ZNF251, ZNF257, ZNF432, ZNF483, ZNF532, ZNF540, ZNF584, ZNF619, ZNF620, ZNF780A, ZNF80, ZNF804A, ZNF99, ZRSR2, ZSWIM5, ZWILCH, ZYG11A

Column: 41435_2025_324_MOESM2_ESM.xlsx-Cluster_D-ENSEMBL
Genes (180): ABITRAM, ANKRD12, ANP32A, API5, ARFIP2, ARHGAP11A, ATG3, ATP1B1, B4GALT5, BIRC3, BMAL2, BMP2, BROX, BZW1, C11orf58, C20orf141, CALML5, CAMK2A, CCDC186, CCNA2, CCNC, CCRL2, CD58, CDC27, CDCA5, CERT1, CHDH, CHIC2, CIT, CLSPN, CLTC, CNDP1, COMMD3-BMI1, COXFA4L3, CSNK1G3, CYSRT1, DACH2, DCUN1D3, DEFB121, DEFB124, DEFB4A, DHRS9, DNAJC21, DND1, DRG1, EMC2, ERGIC2, FAAH2, FABP5, FEM1C, FNIP2, FRA10AC1, FUT3, FUT5, GALNT1, GBP2, GBP7, GJB2, GPRASP2, GRIPAP1, GRK5, HAO2, HIVEP1, HJURP, HNRNPA3, HNRNPC, IGF2, INHBA, ISL1, KLHL5, KLHL7, KLK3, KMT2E, KPNA1, KPNA5, KRAS, LEMD3, MAPK6, MARCHF7, MDM2, MED13, MOB1A, MRPS10, NAA50, NADK2, NCAPG, NCAPH, NFAT5, NKAPD1, NOL8, NR5A2, NSRP1, NT5C2, NUDC, NUF2, OARD1, ODAD3, OR10G4, OR52N5, OSBPL8, OSGIN2, OTOR, PALS2, PAX9, PCID2, PIK3IP1, PIMREG, PLEKHB2, PPP1CB, PPP1R12A, PPP3R1, PTGES3, PTK2, PURB, RAB12, RAB21, RAF1, RAPGEF6, RBPJ, RCHY1, RDH16, REL, RHBDL1, RHOQ, RLN3, RO60, RPL23, RPS27A, SAMSN1, SCYL2, SDC3, SEC24A, SESN3, SFMBT2, SHOC2, SLC16A6, SLC25A32, SLC36A4, SLC39A9, SLC7A11, SMCHD1, SPAG11A, SPOPL, SPPL2A, SPRR2E, SRARP, STAG2, STK38L, SYNM, TAB2, TANK, TAX1BP1, TBC1D15, TCP11L2, TDP2, TGFBR2, TK1, TM9SF2, TM9SF3, TNNT3, TOGARAM1, TOP2A, UBE2B, UBE2G1, UBR5, USP15, VPS26A, WAC, XAGE3, ZC3H8, ZEB1, ZMAT2, ZNF451, ZNF596, ZNF654, ZNF675, ZNF875, ZNG1B, ZNG1E, ZRANB1

Column: 41435_2025_324_MOESM2_ESM.xlsx-Cluster_D-SYMBOL
Genes (181): ABITRAM, ANKRD12, ANP32A, API5, ARFIP2, ARHGAP11A, ATG3, ATP1B1, B4GALT5, BIRC3, BMAL2, BMP2, BROX, BZW1, C11orf58, C20orf141, CALML5, CAMK2A, CCDC186, CCNA2, CCNC, CCRL2, CD58, CDC27, CDCA5, CERT1, CHDH, CHIC2, CIT, CLSPN, CLTC, CNDP1, COMMD3-BMI1, COXFA4L3, CSNK1G3, CYSRT1, DACH2, DCUN1D3, DEFB121, DEFB124, DEFB4A, DHRS9, DNAJC21, DND1, DRG1, EMC2, ERGIC2, FAAH2, FABP5, FEM1C, FNIP2, FRA10AC1, FUT3, FUT5, GALNT1, GBP2, GBP7, GJB2, GPRASP2, GRIPAP1, GRK5, HAO2, HIVEP1, HJURP, HNRNPA3, HNRNPC, IGF2, INHBA, ISL1, KLHL5, KLHL7, KLK3, KMT2E, KPNA1, KPNA5, KRAS, LEMD3, MAPK6, MARCHF7, MDM2, MED13, MOB1A, MRPS10, NAA50, NADK2, NCAPG, NCAPH, NFAT5, NKAPD1, NOL8, NR5A2, NSRP1, NT5C2, NUDC, NUF2, OARD1, ODAD3, OR10G4, OR52N5, OSBPL8, OSGIN2, OTOR, PALS2, PAX9, PCID2, PIK3IP1, PIMREG, PLEKHB2, PMS2, PPP1CB, PPP1R12A, PPP3R1, PTGES3, PTK2, PURB, RAB12, RAB21, RAF1, RAPGEF6, RBPJ, RCHY1, RDH16, REL, RHBDL1, RHOQ, RLN3, RO60, RPL23, RPS27A, SAMSN1, SCYL2, SDC3, SEC24A, SESN3, SFMBT2, SHOC2, SLC16A6, SLC25A32, SLC36A4, SLC39A9, SLC7A11, SMCHD1, SPAG11A, SPOPL, SPPL2A, SPRR2E, SRARP, STAG2, STK38L, SYNM, TAB2, TANK, TAX1BP1, TBC1D15, TCP11L2, TDP2, TGFBR2, TK1, TM9SF2, TM9SF3, TNNT3, TOGARAM1, TOP2A, UBE2B, UBE2G1, UBR5, USP15, VPS26A, WAC, XAGE3, ZC3H8, ZEB1, ZMAT2, ZNF451, ZNF596, ZNF654, ZNF675, ZNF875, ZNG1B, ZNG1E, ZRANB1

Column: 41435_2025_324_MOESM2_ESM.xlsx-Cluster_E-ENSEMBL; 41435_2025_324_MOESM2_ESM.xlsx-Cluster_E-SYMBOL
Genes (64): ADAT2, AKR7A3, ANAPC2, ANKRD52, ANKZF1, APBA2, APBB1, ARMCX3, ATAD1, B3GAT3, CFAP45, CHMP7, CNPY4, COX4I1, CRACR2A, DEF6, DYRK2, E4F1, ELP6, FAM120C, FAM229B, GABPA, GRAP, GTPBP3, HIP1R, ITGB1BP2, KLHL22, KMT2A, L3MBTL1, LMBR1L, LYSMD4, MIGA2, MMUT, NAT10, NKD1, NLRC3, P4HTM, PFKFB1, PSD3, PYGB, RBM42, RGS10, RHOBTB3, RPL17, RPS21, SCML1, SEPSECS, SLC39A13, SMG5, SPG7, TIGD2, TMEM177, TRUB1, TUBGCP6, TUT1, UBXN6, USP19, USP35, VARS2, ZNF326, ZNF577, ZNF599, ZNF671, ZNF783

Column: 41435_2025_324_MOESM2_ESM.xlsx-Cluster_F-ENSEMBL
Genes (120): ABCA2, ABHD14A-ACY1, ABI3, ABR, ACTG1, AKNA, APMAP, APOBEC3C, APOBEC3F, APOBEC3H, ARL2, ATP10D, ATP2B4, ATRN, ATXN7L1, BABAM2, BACH1, BICRAL, CAPN2, CAPN3, CAPRIN2, CCDC180, CCL5, CCND3, CD8B, CDRT4, CEP126, CHST12, CISH, CLCC1, CRYL1, CST7, CTSW, CX3CR1, DLEC1, DRC2, DRC9, EIF4A3, EOLA2, FCER1A, FCRL3, FGFBP2, GAB3, GNLY, GPR68, GSTK1, GZMA, GZMH, HEATR5A, HLCS, HYOU1, IGFLR1, IL12RB1, IL18, IL2RB, IQGAP2, ITGAL, ITGB7, KIR3DL3, KLRF1, LARP4B, LAX1, LIMA1, MAN2B2, MGST3, MYO1F, NCALD, NCAM1, NCR1, NFATC2, NKG7, NMUR1, OGDH, PDGFD, PIAS3, PITPNC1, PPIP5K1, PRSS23, PSTPIP1, PYHIN1, RASGEF1A, RBM24, RHBDF2, RNASE2, RNF157, SCMH1, SEMA4D, SGSM1, SH2D2A, SIL1, SLC25A19, SLC39A11, SLC4A10, SLC4A4, SMAGP, SMYD3, SNTB2, SPIDR, SPN, SS18L1, TANGO6, TBCD, TIRAP, TMEM106A, TMEM116, TMEM214, TPK1, TTC22, TTC38, TUBG2, UBA7, UGDH, UST, VSIG1, XCL1, XCL2, ZMYND11, ZNF630, ZNF683, ZNF831

Column: 41435_2025_324_MOESM2_ESM.xlsx-Cluster_F-SYMBOL
Genes (121): ABCA2, ABHD14A-ACY1, ABI3, ABR, ACTG1, AKNA, APMAP, APOBEC3C, APOBEC3F, APOBEC3H, ARL2, ATP10D, ATP2B4, ATRN, ATXN7L1, BABAM2, BICRAL, CAPN2, CAPN3, CAPRIN2, CCDC180, CCL5, CCND3, CD8B, CDRT4, CEP126, CHST12, CISH, CLCC1, CRYL1, CST7, CTSW, CX3CR1, DLEC1, DRC2, DRC9, EIF4A3, EOLA2, FCER1A, FCRL3, FGFBP2, GAB3, GNLY, GPR68, GSTK1, GZMA, GZMH, HEATR5A, HLCS, HYOU1, IGFLR1, IL12RB1, IL18, IL2RB, IQGAP2, ITGAL, ITGB7, KIR2DS2, KIR3DL3, KIR3DS1, KLRF1, LARP4B, LAX1, LIMA1, MAN2B2, MGST3, MYO1F, NCALD, NCAM1, NCR1, NFATC2, NKG7, NMUR1, OGDH, PDGFD, PIAS3, PITPNC1, PPIP5K1, PRSS23, PSTPIP1, PYHIN1, RASGEF1A, RBM24, RHBDF2, RNASE2, RNF157, SCMH1, SEMA4D, SGSM1, SH2D2A, SIL1, SLC25A19, SLC39A11, SLC4A10, SLC4A4, SMAGP, SMYD3, SNTB2, SPIDR, SPN, SS18L1, TANGO6, TBCD, TIRAP, TMEM106A, TMEM116, TMEM214, TPK1, TTC22, TTC38, TUBG2, UBA7, UGDH, UST, VSIG1, XCL1, XCL2, ZMYND11, ZNF630, ZNF683, ZNF831

Column: 41435_2025_324_MOESM3_ESM.xlsx-Cluster_8_Cluster_E-Gene_Symbols
Genes (20): ANAPC2, ARMCX3, B3GAT3, CRACR2A, KLHL22, KMT2A, NAT10, NKD1, NLRC3, P4HTM, PFKFB1, PSD3, PYGB, RBM42, RGS10, RPS21, SPG7, TUT1, USP19, VARS2

Column: 41435_2025_324_MOESM3_ESM.xlsx-Cluster_9_Cluster_A-Gene_Symbols
Genes (14): CDK6, FCGRT, LSP1, NOP10, NUDT14, PGAP2, PKP2, PRDX5, SLC17A9, SLC48A1, ULK2, VCL, XYLB, ZDHHC9

Column: 41435_2025_324_MOESM3_ESM.xlsx-Cluster_11_Cluster_E-Gene_Symbols
Genes (11): ADAT2, ATAD1, CFAP45, CHMP7, COX4I1, DYRK2, GABPA, HIP1R, MMUT, SEPSECS, TRUB1
